Paper: PMC9618568 (part 14 of 47)
Source: Rummagene, which extracts columns of genes from supplementary tables. Genes are given as human symbols even where the study used another organism, and not in the table's order.

Column: 41467_2022_34255_MOESM12_ESM.xlsx-TAL-Unnamed_0
Caption: (Fig. 2b–d). The final snATAC-seq library contained a total of 128,008 peak regions among 50,**9**  Supplementary Data 9
Genes (2009): SPATA9, KCNJ10, LPL, ILDR2, PIEZO2, ENOX1, SCARA3, CNKSR2, ANKFN1, SEMA5A, SPSB1, HLF, ROR2, ATP1B1, CAB39, GLI2, C1orf21, WDR25, SENP8, CACNA1A, TSPAN15, PTPRU, STK10, NGEF, STK24, RAB27A, EEPD1, COMT, GPATCH1, NFIC, ERC2, VWF, DCX, SLC2A5, KCNQ5, FAR2, KCNB1, SH3GL3, GLIS1, TUBB2B, APOL1, WDR91, NFX1, CA12, GHR, ELL, POU2AF3, SLC8A3, KBTBD11, AK8, SLC43A3, KIAA1614, MYO16, NFATC4, RFX2, MED12L, PPP1R13B, ALK, SLC5A3, FBXL2, EML1, NCMAP, PALM, RPS6KA2, KLF7, TNFRSF8, SERPINA3, CRIPTO, NPAS3, PEX5L, ADGRG6, ZNRF3, PRRX2, ARHGAP27, CBFA2T3, RAP1GAP, SP2, GAD1, PGM1, KIAA2012, HS1BP3, ADGRG2, BCL11B, AOAH, KCNQ2, TNFRSF10C, SNX27, GCNT3, TAFA5, MAL, ARHGAP6, SEL1L3, KIF26B, SYT14, CCNJL, SIAH3, RASSF8, HOXB6, PRKN, WNT9A, COL5A1, BKGD, IRF2BP2, UPP2, PARP4, MAST2, SYT7, POU6F2, TIPARP, PRMT8, DDIT4, ST6GALNAC1, DGKI, HIVEP3, WLS, CADPS, RNF150, HOXB5, P2RY6, ABR, COL26A1, ADAMTS15, WNK2, TTLL1, SLC3A1, DCDC2, CLDN11, TANGO6, SH3TC2, GCNT2, ADCY8, SPTSSB, CDH16, PPP1R14C, NNT, FAM110B, BEAN1, FRMPD3, MYH14, CRISPLD2, STX3, LAMC1, JAK3, IGF2BP2, L1CAM, DOCK5, TMC5, VPS13D, ZMIZ1, FHIT, SYTL2, EMX2, PDE4A, ATRX, OLIG1, HMCN2, TMEM37, KDM4B, FYB2, GUCY2F, HIF3A, GRIK3, USP13, HOXD10, SLC28A1, CACNA2D2, NSMCE2, NFIB, ANKS1B, DZIP1, TMEM201, CXCL12, DENND5B, BCL7A, VIPR2, SULT2B1, PARP10, ANO4, CRHR1, SH3BP2, GPRC5A, SIPA1L2, ADAMTS8, SIL1, SCARA5, ENTREP2, PPIL2, HOXB3, ABHD17C, RUNX1, ARAP1, LTBP4, AKT1S1, KIF13B, GAS6, ARHGAP22, FGF1, OPRM1, SPATA12, MPC2, DOCK1, MYT1, HINT2, CHN1, CIB4, ANXA3, KCNIP3, CNTD1, HSPB8, KLF13, PKN1, CELSR2, PALD1, ATP6V0A4, RGS12, PDE9A, C6orf132, TP63, LRRC4C, BTG1, ZFPM1, SLC16A4, PROM1, CSMD1, ZNF98, ADCYAP1R1, LRRTM4, CHDH, ARHGAP45, KCNK13, EHBP1L1, PAK4, TCERG1L, FRMPD4, LTBP1, RALGDS, LIMK2, GUCY1A1, ARHGEF6, CACHD1, FLI1, NELL1, CFAP77, TFCP2L1, RASGRF1, FAM53B, AK5, LDHB, ZSWIM4, PHACTR3, NFKBIA, SLC25A34, AGO2, STK32B, VPS35L, FAM131C, ARHGEF37, VCL, RSAD2, CCN5, SEMA5B, CATIP, TMEM179, RHOBTB1, PLEKHA6, TGFB1, CAV3, CD44, TSHZ3, TOM1L2, LITAF, WNK4, DMD, TRIM14, TANC2, GRIK1, DSCAM, GRID2, SMIM12, REC8, FNDC3A, MACIR, TSPAN33, MB21D2, SAP30BP, SRGAP2B, CDH23, LHFPL2, IQCJ, KNG1, GPR132, TMEM63A, CLIP4, POLR3A, ARHGAP23, HYDIN, FXYD2, PLEKHM1, NR0B2, TGFBI, COG7, HIVEP2, TSC22D3, SGIP1, PTPN5, INSR, CPT1A, MGMT, MEGF6, FAT4, SELPLG, CMTM7, HOXA3, ATRNL1, FAM20C, SERPINA5, SH3PXD2B, CALCB, PTK2B, CAMK1D, BOC, PPARGC1B, RASA2, PLD5, IGSF21, ATP2B2, RUNX2, KLHDC7A, NTRK3, HOXC9, SUSD4, STAG2, HS6ST2, B3GALT5, NTRK1, MDGA1, PILRA, MMP2, MCTP2, TTLL6, TTC9, SYN3, DNAH11, BCL2L11, FAM171A1, PCDH15, CORO1C, WWTR1, ZNF618, ATP1A1, CFLAR, SNAP25, CSPG4, NR2F1, ARMC2, ZNF564, CACNA1E, ELN, ATF3, GNPTAB, EPHA6, CAMTA1, TMEM177, KIF6, FBXW8, SDHB, MTUS2, DISC1, EXOC6B, TFRC, GALK1, SLC12A1, HOXB8, FAM20A, USH2A, EFNA5, ZNF846, COQ8A, UBE2N, MCU, PDE1C, EVA1C, EPHB3, ADD3, SLCO4C1, CSRP2, ITGB6, SERPINA1, NFIL3, PLAUR, MICAL3, HS6ST3, CFAP20DC, LSAMP, LRRC20, SLC22A2, DAPK2, CLCN5, SCCPDH, ARHGEF4, BRD2, RFLNA, TRPM8, SYNPO, TCF19, KANSL1, DAB1, SYT16, EPHB1, STOML1, SBNO2, PRUNE2, MSR1, SKIDA1, CHST9, CAPZB, ADGRF5, HS3ST4, PLB1, CTNNA2, NRXN2, CIPC, ZFP36L1, MCTP1, FBLN1, TM4SF1, NUDT4, WNT7A, IGSF1, PRXL2A, RAB20, SORBS1, JADE1, BTC, G3BP1, NALCN, DHRS12, ADCY5, PPTC7, PECAM1, GPT, MYL4, PLCH2, SLC2A11, PTH1R, MED27, DPP6, DUSP15, MED16, CACNG4, CFTR, CLCNKB, LIPA, MDGA2, FOLR3, FOXK2, MORN4, FARP1, NTF3, TAF1, B3GLCT, CTPS2, ERI3, MAP3K5, ITGB5, COL4A1, GRIK4, SPON1, ARFGEF2, CCDC33, NPAS2, SMUG1, SEMA3E, RBFOX1, CRACD, BMAL2, ZNF365, ACTN1, BMPR1B, NKD1, RIPOR2, OPHN1, TNFRSF21, PLS1, FAM167A, SLC22A13, MGST2, PPP2R2C, MTARC2, IMPA2, PSAT1, RPRM, ZFHX2, RAD21L1, PHACTR4, PPP1R1A, CACNA2D3, GALNT14, TAF1D, ANXA8L1, HOGA1, RBMS2, GRIA1, PTPRT, PRKCQ, PPM1K, CHST8, SLC67A1, SLC28A3, ASPNAT, MREG, VPS13B, PAX2, MARCHF1, TMEM130, ZNF277, IP6K3, TYK2, LARGE1, CELF2, PTAFR, DPF3, RELN, HSPA1A, SPMIP3, MISP, MTCL1, PPARGC1A, PKNOX2, HPN, MARCKS, TSPAN2, AGR2, MET, TMEM132B, MYLK, APBB1IP, KATNIP, NSG2, SHROOM2, CATSPERB, PLCB1, CRTAC1, AR, GRM4, BCL6, SEMA3A, SPATS2L, BANK1, SCUBE2, CHAC1, RAPGEF4, SPIDR, HEG1, TMCC1, FBRS, LIMS2, CMTM4, CTSL, GRAMD2A, FAIM2, STRA6, RBFOX3, ANP32A, PRTG, PFDN1, DNAH14, NEDD4, TRAPPC10, SRRM3, GP2, DCPS, TMEM163, HADH, KCNH1, LRATD2, PDE1A, MFAP3L, FUZ, MYO10, IKBKE, CEBPD, MTR, XXYLT1, FBLN2, NTNG2, DRAM1, MAP2K6, RIN3, MGAT5, SORCS1, BNC2, GAL3ST1, SUCLG2, ZBTB7C, PPP1R12B, STOX1, CYSTM1, PHKA1, PLPP3, CERKL, SHISA3, FXR1, TSHZ2, CMYA5, SLC2A4RG, SPAG16, EFHD1, TMEM213, PRKD1, GMDS, SHISA6, TULP4, SCTR, NRXN1, NLGN1, SH3BP4, SCD5, LIMA1, PTPRN2, DTX1, SORBS2, MYO7B, LLGL2, PLXNB1, CCDC88C, L3MBTL4, SH3TC1, TLE1, UMODL1, NCAM1, ZHX3, NT5E, SH2B3, PCDHAC1, NTM, DUSP6, GABRG3, SYNJ2, CNTN6, RAB11FIP3, ALDH4A1, PROX1, C4orf50, TEP1, AFAP1L2, SHROOM4, KCNK3, CDH13, EDC3, SLC15A1, RNF223, CPNE4, ADM, MACROD1, SLC7A8, MALL, SLC9A4, GLRX, DNAJC17, CLDN19, GRM7, KLHL29, SNX9, WDFY4, CXCR4, KREMEN1, TMEM143, TRNP1, PPP1R9A, FBRSL1, CABLES1, KLHL30, PCSK6, KLF15, PDLIM7, DOP1B, UNC79, ASIC2, ATF6, CACNB3, GPA33, TSPAN14, SLC9A7, FHL1, CFAP61, PIP5K1B, LOXL3, RCAN2, PLPPR1, CEP112, ADPRHL1, TIAM1, EIF4G3, CTNND2, EXOC6, CPA6, CORO2A, EYA2, DCLK2, IRAK2, PLEKHA1, TP73, EFHC2, TTC7A, CLNK, CTDSPL, REPS2, TMEFF2, MBP, SOCS3, PTPN1, ALDH3B1, FAM222A, NFIX, AHNAK2, SAMD12, PADI1, GPM6B, CMIP, NFYC, SYNGR4, FGF9, SDK2, TMEM170B, MICU1, ARHGEF18, STX8, CACNA1B, RASAL1, OSBP, MYO18B, ETNK2, FAM13A, ADCY7, MGAT4A, RGS22, SLC7A5, HDAC8, HUS1, MTURN, KLF12, REEP1, KCNT1, PHF21B, SMOC1, DPYD, IGF2BP3, HSPA2, TP53INP2, CNTNAP5, ANXA2, CDK6, EDAR, TMPRSS2, CSTPP1, IGSF3, SEZ6L, SLC6A11, USH1C, PDLIM1, AXL, COL6A3, CACNB1, NDRG2, SNX29, NIBAN1, EGFR, SETBP1, TFAP2B, TAF4B, CSDC2, MAP4K4, STUM, AQP4, IL15RA, SLC19A2, CA10, CYP27C1, TSPAN18, ARHGAP44, CACNA1H, IGSF23, ING1, ARRDC3, STAT5A, KCNJ16, TMEM108, ATP8B4, DENND3, MYO9B, HECW1, KIRREL3, ISYNA1, SLC44A5, PXK, MBOAT7, DUSP9, SPOCK3, SFXN2, BICD1, ARMC9, ZFAND5, AP1S1, APOBEC3A, FMNL1, ADAMTSL3, MECOM, SSR3, RYR2, STAM2, CLIC4, MUC3A, GNA12, SMPDL3A, SGPP2, TTI1, NYAP2, ADGRE5, CLIC6, KHK, NBEA, PIEZO1, HSPA1L, ADAMTSL2, TOB2, ASTN1, GUCY1A2, TMEM171, RNF182, JUN, TGM2, QSOX1, SCN5A, TMEM212, LTBR, THY1, RXRA, BEND5, ACACB, RANBP3L, PDZD2, AKAP13, ZNF775, SLC16A12, TOX2, CFAP47, COXFA4L3, DLGAP2, ANK2, ARHGAP15, ATP6V0D1, HOXA6, MEGF11, PTK6, CPEB2, ZNF586, MTCH1, SLC6A6, NFAM1, XDH, CYP19A1, PLCE1, SLCO4A1, FGD4, NWD2, GPATCH2L, DNAH3, CNTN1, STK33, OPLAH, LRCH1, HOXD3, IL17REL, ACSL4, IL18, CGNL1, PTPRO, PISD, GRIA4, SLC7A6, LSP1, CALD1, DUSP8, SLC8A1, TMED7-TICAM2, MUSK, FHOD3, ADAMTS18, MYO9A, RIMS1, TRAK1, GSN, TTLL5, HOXC4, SMYD3, FBXO32, SLIT3, SLC5A1, HSPG2, GABBR2, CTSB, SLC35F2, ADAMTS14, RCAN3, STXBP6, MYO5C, INPP5A, FRMD5, GFRA1, SNX18, CDKL1, PDLIM2, METTL26, DACH2, WBP1L, DOCK2, TENM4, KRT86, PRR15L, JAKMIP3, SH3BP5, GABRP, GNG2, AFAP1, CCDC148, NAV3, TOX, MYRIP, EBF1, MUCL3, VSTM4, PIK3R1, ENAH, ADAMTS9, ASAP3, CCBE1, ABL2, BCL2, ANO1, MGAT3, THSD4, CPA5, DPYSL3, EPHA4, SV2B, ULK4, TENM2, EFEMP1, MLEC, PFKFB2, TNS1, TP53I11, CCR9, ADAM12, NNMT, TNIP1, POU2F3, CD96, MYEOV, FGF18, MAPK4, TPST2, AMN, ESYT2, ARPC1B, TIMP2, KCNQ3, MAN1A1, TBC1D4, LRRC2, HPCAL1, COA3, NCEH1, ACER3, MYH11, BMERB1, KLK15, THEMIS2, PLXNA4, NOL10, MICAL2, BSG, FIBCD1, SMCO4, APOBEC3B, ARHGAP26, WFDC3, SLC35B4, MTHFD2L, TEF, PDXK, IGF1R, EFCAB6, GABRA3, CLCN4, IQSEC2, DNAH9, APBA2, CREB3L2, DNM2, ABLIM2, NEDD4L, ERICH3, SLC25A21, BRINP1, RASSF5, ARHGAP18, NDRG4, CACNB2, TTC28, PIK3R5, TOB1, KCNK2, MAGI1, MEIS2, MRO, ABLIM3, AKAP12, TRAM2, CDC42EP1, SLC27A6, ANKRD9, C1QTNF7, ACSS1, TSHZ1, MYO5B, ARHGEF10L, GPR156, ST3GAL1, OTOF, MLF2, C12orf75, PANK1, TBC1D14, THSD7A, TSPAN9, RXFP1, CFAP221, ST3GAL4, NUP210L, CHCHD6, SRPK2, RANBP17, TBL1Y, SOX12, ANOS1, MID1, HOXA7, CELF5, TLCD1, VWA2, FGFR2, TGM4, RBM23, MYO3B, PPL, NKAIN3, EEFSEC, CACNA1I, SEMA6D, ACOXL, KANK4, BSND, CHST11, KCNQ1, SLC35F4, NUDT2, TRPM2, PAPPA, CYS1, ETV6, LDLRAD4, PHGDH, GAS7, ABCC8, SESTD1, SLC16A7, NCS1, SLC25A33, DENND1A, MSN, GABBR1, ESRRG, PEG3, PDE4B, ADARB2, MRPS6, MYL3, TXNIP, CSGALNACT1, CEP128, AEBP2, FAM234B, HKDC1, NLRP1, VMP1, RUSC2, BICRA, CACNG2, ARHGEF3, ADGRA1, IDH2, ABTB3, PRMT2IP, DBT, ATP8B1, FOXO1, DET1, FMNL2, BTBD19, WDPCP, MOCS2, ST6GAL1, HTR2C, SLC9C2, ABCC4, MRGPRF, GOLM1, FOXO3, CYFIP1, SLC24A3, POLN, KCNH5, SLC24A4, IL6R, NLGN4X, TRPC7, TBC1D9, SUPT3H, SAXO1, PAQR5, TRERF1, KSR2, PHC2, SCML4, GNGT2, HPS4, NFATC1, NRL, KRT15, DNAJC12, TIAM2, CSMD3, RBMS3, DKK3, GSDME, B3GNT3, UGT1A10, SAMD4A, SLC9A9, KRABD1, CCDC60, ANXA1, FSTL1, MATN2, ADGRD1, MXD4, PLCL1, SPATC1, LRRC7, SLC22A23, ARL3, ANGPT4, LNX1, ECI2, BARX2, LMF1, PGAP3, CAP2, SPAG1, TPCN2, OXCT1, PNKP, PPCDC, DOK7, FBN2, UXS1, ITPR3, ROBO1, ZC3H12B, CTNNA3, TMCC3, DRC11, MARCHF10, HUNK, CLDN4, CASR, AQP3, CUL2, TCF7L1, CRYL1, PCK1, CNTNAP2, MAOA, SLC25A25, RYR3, PROM2, PLCG2, SCNN1B, ANTXR1, TJP3, PDK2, CADM1, USP2, GALNT17, FXYD6-FXYD2, IRX2, CTBP2, SH3PXD2A, NXN, SGCD, NRP1, PDE4D, DNAJC11, EPHA2, CYTIP, BHLHE40, TK2, EHD2, BTBD9, NRG3, GLTP, TPPP2, FHL2, NRXN3, LRRN4, AMZ1, PDILT, LETM1, C10orf90, DCLK1, SIM2, CLDN14, VIPR1, GCNT1, GFOD1, STARD10, CISH, LAMC2, IFTAP, XKR4, ALPK2, SOX13, NLRC5, ISOC1, CPAMD8, SNTG2, DGKK, MACF1, RNF152, CARD11, PPEF1, DEFB1, CDIP1, ALOX5, BCO1, CLCNKA, BACE2, GLRA2, INF2, STIM1, PDP2, ATP11A, WFDC1, CXCL14, NCALD, SPOCK1, ASTN2, MAP7D2, KCTD1, LMNTD1, TMEM178B, SLC43A1, RHOBTB3, ZFAT, DNAH10, OTUB1, PHOSPHO1, DNMT3A, ZNF407, ATP8A2, SV2C, SCN8A, TACC2, ARHGAP40, TMC8, EPAS1, APH1B, HS3ST1, PSD3, DNAH8, ATP2B4, ADAMTS2, NRTN, TMEM117, PCSK5, NEURL1, CA5B, SARDH, RFTN1, SUSD1, EBF3, ARPC1A, MAD1L1, MAP2, KRT19, RAPGEF5, RAPH1, DOCK4, CCND1, STXBP5L, FNDC3B, COL28A1, LMTK2, LYN, HECW2, VSIR, WNT2B, YWHAE, PEAR1, DOCK9, PECR, ARFGEF3, JCAD, SIPA1L3, MTAP, RORC, SCMH1, TPM1, AGBL1, ENTPD1, CYFIP2, LRRK1, ARID1B, NUCKS1, CREB5, WNT7B, SLC44A4, IQGAP2, ZFPM2, MCRIP2, CLEC3B, GLI3, TDRD9, MTMR3, TSPEAR, VDAC1, FNBP1, PRDM16, PAX5, ATG5, SMAD3, CXXC5, FBXL14, SYT1, PCP4, KIAA0232, RASA3, GGACT, COTL1, ZFYVE21, GAREM1, PNOC, ELFN1, FBXO21, FARS2, HRH1, DNER, LMX1B, HSD11B2, CASKIN2, MYPN, CAPN8, FKBP5, FZD4, CKB, SPINK4, ADORA1, MZF1, MACROH2A1, STARD8, NFE2L1, ACSL1, CCN4, OTOG, CASQ2, FAM184A, DNAH5, SH2B2, ANO2, CDH4, HTR4, LIMK1, CLCN1, SRGAP2, TSC22D4, CLSTN3, RASSF3, TRIM47, GNAL, PLXNA2, TRAPPC12, KCP, ARSG, LDLRAD3, HIBADH, SLC30A10, OGDHL, TMEM132D, TM4SF4, CTNNBIP1, B3GNT2, BICDL1, EGF, TMEM72, DYNC1I1, RAB11FIP1, IL31RA, NPR3, KLF9, HOXC6, ITPKB, PXDNL, TEX11, EHF, RPH3A, NPHP4, LAMA1, FECH, IDH1, PHPT1, AKNA, SH3KBP1, WSCD2, YPEL1, DPP10, PHACTR2, ZBTB16, TWIST2, FYB1, RETREG1, ESRP2, BTBD16, ELP4, ETS1, NALF1, SLC25A44, GALNT18, G0S2, DYSF, SPHKAP, RHPN2, SLC1A2, PKD1L1, TRAP1, FA2H, DENND2B, MYADM, FYRD1, C15orf62, FAM178B, ASAP1, ENTPD4, ABI3BP, SFN, UBASH3A, MRC2, UST, BIK, VLDLR, NECTIN4, MARK2, UNCX, ZMYND8, KCNC3, AHCYL1, TPK1, PALLD, KCNJ1, SLC37A1, PID1, SYT2, ABCA13, COL21A1, ADD2, C16orf95, TMEM53, SDC3, EYS, UNC5A, LOXL2, MPDZ, PREX1, ATP10A, GPAT3, FZD8, ELL2, COLEC12, BSN, ZPLD1, SLC39A11, VEGFA, HRG, CST9, LARGE2, COL22A1, HOXC10, TMEM61, GOT1, MAPRE1, TMOD1, DOCK3, THRB, UPF1, DNAJB13, RPS6KA6, SYNPO2, GRIN2A, PCDH11X, ADCY9, ODAD2, PDLIM4, SMTNL2, RABGAP1L, SIM1, EDIL3, PLEC, MTSS1, PMM1, PIK3C2B, NEBL, MAST4, FGD6, PIK3AP1, PXN, INSYN2B, ING2, SPATA17, PADI2, CYC1, UNC5D, TJP1, ABCA12, COL25A1, PCDH9, PAPPA2, LYPD6, WSCD1, RAD18, GABRB1, HTATIP2, CPNE7, ZNF536, LRMDA, VCAN, PDE7A, NEK11, SLC25A4, IL1RAPL1, SORT1, KIAA1958, SYT12, EPHX2, LRRC24, SIRPA, LMO7, ZNF83, CAV2, PCNX1, SHARPIN, ADGRB2, BEGAIN, MMS19, DISP1, TBC1D16, KCNH2, ZYX, SLC9A2, CD55, MMP20, COL16A1, ARHGAP42, ADGRV1, SNX10, SLC6A12, PREPL, SLC35F3, NEK6, TPH2, HTRA1, TNS4, DCDC2C, ID2, CCDC3, SEC14L1, HOXB4, ITGB3, NR2F2, ARHGAP10, HIPK2, OR9Q1, DNASE1, ACSS3, DST, HK2, NRP2, PTPRH, SLC47A1, UNC80, KRT80, SELENBP1, TTN, POC1A, SQOR, EVL, CLVS1, KCNIP4, TPM4, FMN2, ZBTB40, ST3GAL6, CALN1, STARD13, CNTNAP4, SPATS2, PLCD3, FAM135B, ZFP36L2, HS6ST1, NCAM2, EXOC2, GRID1, BTBD7, GNAO1, CFAP54, NTRK2, UMOD, PAM, DUOX1, EFHC1, KCTD15, PRKCB, ESRRB, MYO1E, SFRP1, GRK5, DMRT1, THSD7B, SLC7A14, DAPP1, CNP, CLK3, CARM1, LPAR1, SSUH2, PCDHA13, DSCAML1, HOXB7, TRAF3, FGF12, FBXL13, CUBN, INPP5D, HLCS, CRACDL, NTN1, SHBG, MAFB, WDR70, UQCC1, CDKAL1, TENM1, XKR6, TGFB2, UNC13B, PLPP4, PPARA, CYB5A, ABI3, XYLT1, SALL1, ARK2C, PRKCD, EDA, NAPB, FNDC11, TCAIM, KHDRBS2, HIP1, LRRC52, GSTM5, COL13A1, PTPRD, BIN1, MARCO, NAV1, ROBO2, FLT1, IGFBP7, POLR3H, FGD5, DLG2, CLMP, PDLIM3, RFESD, SLC4A7, CRTC1, OSBPL3, LEMD1, PTGER3, ALPL, HMCN1, SNTB1, MCF2L2, AHDC1, TSEN34, PCNX2, PTPN4, TNR, MSI2, AP2B1, ZCCHC2, CFAP299, KIF13A, CTIF, B4GALT6, ERG, ITGA1, TNXB, ESR1, LIPC, NAAA, RERE, GALNT9, B4GALT5, INPP5J, TOGARAM2, FGFR3, SDC4, TMEM266, SHANK3, MPPED2, AFF2, CHST15, SRCIN1, GALNT16, MRPS22, EPB41L3, LMO4, PTGR3, SLC43A2, DNAH17, AMOTL1, KCNJ3, GNG7, LIFR, SLC9A3, SLC4A4, ARSI, KAT8, DLGAP1, TNS2, RP1L1, AMFR, PSORS1C1, A4GALT, SIAE, SYNPR, PRAG1, MST1R, LINGO1, RBP5, LTBP2, ZG16B, DCC, TNC, GAS1, HSPA1B, TUBB3, USP24, PGM5, CUX1, PGAP6, MUC12, ASB2, SLC1A5, APBB2, ABCC3, PCBP2, OXR1, STK32C, PTP4A3, USP26, RALYL, LRP6, PARVB, ERI1, LDB1, ADCY2, HOXB2, SGK2, DYNLT4, SH3D19, TNIK, KIF1A, ZNF704, RNPEPL1, PCBP3, TENM3, CRADD, AGPAT3, SLC60A1, MYO1B, RREB1, EXD3, TXNDC5, DLC1, HSPB7, RRAGD, SYT10, ATP9A, SPNS3, ETV4, MYO1D, ENPP6, TAGLN2, PTCH1, RFX8, RDH10, BFSP2, WDFY2, ELK3, CUX2, OCA2, TACC1, WNT10A, CDCP1, IL1RAPL2, C1orf174, LRIT3, SLC7A1, HBG2, MAMDC4, CNPY1, PRKAR1B, STEAP1B, IQCK, FREM2, SYN2, MADD, LMX1A, SURF4, PROSER1, PLAC1, RPTOR, ADAMTS17, SHTN1, CPEB3, FYN, IRS1, PLLP, LHFPL3, MYOF, BAG3, EPN1, RAB5C, VPS41, LAMA3, CCND2, VPS53, ESRRA, CNNM2, KCNJ15, PTPRK, FABP3, WNT3A, SLC14A2, CDH22, SH3RF2, ADGRB3, CYP26B1, MASP1, ZNF467, DIAPH2, PDK4, PAK5, JPH2, NIBAN2, CELSR3, BMP1, UBAP1, SULT1C2, ZDHHC18, PKP1, LGR6, KCNK9, ALDH1L1, ZNF697, UGT1A8, WNT5B, C8orf34, C1orf226, FAT3, ISG20, CFAP46, RIMBP2, TMC7, PAK3, ANKRD44, CIT, AMBRA1, BCAS3, LPCAT1, ZP3, PXDN, ADAMTS16, TOLLIP, SGCZ, TPO, DGKB, ADAM23, NKAIN4, SLC22A10, CLMN, UGT8, AKAP6, GRM5, S100A16, PPM1L, CLIC5, GSG1L, FOXN1, STAT4, PTPRE, CHPT1, RASGEF1A, UNC13A, SLC35D1, SEC14L5, LOXL4, SEMA6A, SPECC1, RFWD3, GTF2F2, NRK, KALRN, PPP1R36, MTHFD1L, CC2D2A, PGS1, TMPRSS6, CNTN5, NRCAM, SFTA2, TMPRSS4, LYRM9, FBXL7, GMPPA, AAK1, THRA, ELMO3, ABHD2, PPFIA3, IL16, SPNS2, MACC1, ALDH1A3, PLCH1, SPRED3, NDUFA11, CASZ1, CMBL, SEPTIN8, SERPINE1, RADIL, UNC5B, SIX5, ADRB1, GIPR, SMOX, CSMD2, FRMD7, SLC35D4, HBE1, HEY1, CHD7, CNIH3, TASP1, ASB6, RHEX, SMAD7, FRMD6, MYT1L, ANK1, PDE6A, ARHGDIB, SMIM35, SLC29A3, DNAH12, SSH2, AGPAT4, FANK1, EPHA3, LIX1, PYY, F13A1, GADD45G, IL4R

Column: 41467_2022_34255_MOESM12_ESM.xlsx-DCT-Unnamed_0
Caption: (Fig. 2b–d). The final snATAC-seq library contained a total of 128,008 peak regions among 50,**9**  Supplementary Data 9
Genes (1036): ATP2B3, PLEKHA1, CTDSPL, CELF2, CCDC148, LPL, AMOTL1, BACH1, INSR, SGK2, ELAVL4, ERC2, ESR1, LLGL2, OXR1, RBFOX3, SDK1, KCNJ1, PPP2R2C, KREMEN1, TBC1D7, NKAIN3, TFAP2A, EPHA5, ARFGEF2, SRGAP2B, PGAP6, GHR, SEMA3A, KCNMA1, MYO9B, TFEB, ARAP1, RNF150, TOB2, LOXL4, EGLN1, SHISA9, EGLN2, SALL3, DDR1, SHROOM4, TSPAN18, SLC9A9, SNTG2, PPTC7, ZFPM2, ANKRD44, SLC22A23, FAM107A, TBC1D14, GABRG3, MACROD1, EGF, ANO4, PTPRR, PPP1R9A, L1CAM, PTPRT, MUSK, REEP1, NEK6, ERC1, TRPC6, SMTNL2, SOCS2, RUNX1, LRRC7, NRG3, CACNB4, COL13A1, SMPDL3A, TOMM70, GRID2, GPM6B, ATRX, TMCO4, PRICKLE1, YPEL2, TLL1, LYPD6, PID1, CPZ, PTPRM, MCTP2, RIMS2, SHROOM2, ANKS1B, SMTN, SESN3, SEMA5B, SPAG16, AFAP1L2, LHX1, LDB2, FBXL17, ADRA1A, ACOT7, NRCAM, CLIP2, DTNBP1, GUCD1, RELN, HYDIN, CHURC1-FNTB, THSD7B, USP9X, APBB2, IL1RAPL1, TLN2, NEDD4L, HOXB6, CDH16, GATA3, STX8, CDH12, PDGFC, DPP10, TRAP1, AP1S3, CDH13, MTR, PPM1L, DTD1, PAPPA2, CPA6, NTM, NCMAP, NIBAN1, LAMC2, CDH1, ENOX1, ELFN2, PLCL1, PHC2, GREB1L, LRRTM4, CASK, ICA1, CD44, PDE1C, TCP11L2, PEX5L, NBEA, ME3, NMNAT2, G0S2, TRPM6, PLCB1, CPEB2, SIPA1L2, CYSTM1, KIRREL3, PTPN11, DLGAP2, SLC16A12, B3GLCT, CPT1A, SGSM1, PDE1A, ABLIM2, EXD3, SPSB4, MAPKAPK2, CNTNAP2, ROR2, BMPR1B, ADCY5, GAS7, CAMK1D, MEGF6, PDGFB, CACNA1D, GNB5, CD83, SAMD12, HS6ST2, ROBO1, TAF4B, HOXD10, MGMT, XIRP2, UNC5C, PCBP3, NBDY, DRAXIN, SYNPO2, RASSF3, MSI2, PTGR3, MEGF11, DNAH8, MTSS1, CNKSR2, TNFAIP8, DOCK9, SIM1, AP3S1, TAFA2, LAMA2, WNK4, THSD4, DSCAM, PROX1, SIRPA, GALNT18, PRMT8, SCTR, LTBP2, RACGAP1, TBL1Y, TEX11, GFRA1, BRINP1, RANBP3L, CCNY, GRID1, STK33, NNT, VPS53, MAST4, UBTF, TUBB2B, ST8SIA1, MBOAT1, ALPK2, SLC25A37, MYH11, LRRC52, TNS1, ANXA3, METTL15, FHL2, AFG2A, DLC1, CXXC5, COL22A1, MCF2L2, PTAFR, TNR, SYNPR, ARFGAP3, ADCY9, RARB, HORMAD2, SERPINA5, GRM7, PMEPA1, DIAPH2, C22orf39, COLEC12, HUS1, NFE2L2, PSMG4, SAMD4A, ABCC4, DAP, FRMD6, IQGAP2, NRXN3, STON2, RRAGD, SCMH1, ANXA2, SLCO2A1, CCDC192, WDFY4, NKAIN2, NTF3, PRKG1, TCF7L2, PTPRN2, NFIA, TRIM71, ASAP3, AHDC1, PDZRN3, SORCS2, CLIC6, ATP1B1, MYL4, NLGN1, SAXO1, JAG1, EPHA2, REPS2, KCNN3, ATP1A1, NTRK3, SH3KBP1, HSD11B2, MYO16, SLC6A17, SYT14, KIF6, ADAM12, UXS1, NR2F1, VTI1A, BIN1, PRKAR1B, PCYT1B, DAB1, PIK3R1, FRMPD3, PTPRE, DMTN, PDE7B, MGLL, ECE1, EPS15L1, VPS13B, TCEANC2, MYRFL, DOCK2, TMEM132C, HS3ST4, FIG4, PIP5K1B, CCDC91, COL15A1, GABBR2, HCRTR1, MYO1D, TRPC5, CPNE5, RAPGEF4, RGS6, SH3TC2, RASAL1, PTPN1, REDIC1, DNAJC11, DMRT1, ZCCHC7, NCAM2, HADH, CCT3, MYT1L, ITPR1, LAMA3, RIPK1, TRAF3, PPFIA2, TSC22D4, PVALB, SLC67A1, FXYD2, PYGL, VSTM4, IGSF3, PDLIM1, MYADM, RASSF8, MYL3, ESRRG, MYEOV, UNC13C, EYS, FMNL2, ZNF804B, DISC1, UNC5B, ASIC2, PDE6A, EFHC2, TSPAN5, CTNND2, MMP15, KCNIP3, PITPNM2, SCUBE3, PHACTR1, CTIF, CSMD1, AGBL1, SDC3, DNAH9, PILRA, ADAMTS9, GPC5, PCNX2, STARD10, ARHGAP44, CFAP299, TSC22D2, LETM2, RBFOX1, TNC, MYO7B, MAP7D2, ALPK3, SIAH3, ABTB3, SIK2, SH3PXD2A, CYS1, COL5A1, KCNT2, AK5, CEMIP, SLC4A10, CASR, ODAD2, CDK8, TAFA5, COP1, FRMD5, ETV6, GPR78, CDK14, DKK2, HDAC8, SLC25A13, MOB3B, SLC30A10, MAP2K6, MRPS6, NALCN, ACSS1, SLC1A2, RANBP17, AJAP1, NLGN4Y, ANO2, NTRK1, RYR3, SGCZ, IL4R, EYA2, RAB15, HOXD3, ZNF423, IGFBP7, SUPT3H, ZMYND8, ARHGAP40, MACROD2, PIEZO2, GSTM5, IMMP2L, PRELID2, VSIG10, NRG2, KCNIP4, VTCN1, MAN1A1, ANKRD33B, GRM8, ABCA13, NELL2, POU6F2, TOX3, TMEM132D, FGF1, SLC5A3, PAK3, USH2A, MMP26, CNOT6L, GRIN2A, MDGA1, MYO10, MGAT4C, HDAC9, KRABD1, MED27, SULF1, RIMBP2, SEMA6A, PITPNC1, GADD45A, XKR4, MYT1, EDA, STXBP6, EPHA6, RABGEF1, ZNF697, DNAH12, SLC6A6, SHISA6, STK32B, TSHZ2, ATP9A, EFHD1, SLC35D1, HECW2, AKAP13, ARHGAP15, GSG1L, PERM1, TPM4, COA3, SPINK4, ASAP1, PALM2AKAP2, ELL, ELP3, DCLK2, MYO18B, PPP2R1B, C10orf90, ZNF365, TSHZ1, SNX24, TCERG1L, LDLRAD4, CPEB4, MARCHF10, ITGB5, TENM1, EHF, NEGR1, RAB11FIP4, CMTM7, GLIS1, GSDME, PDGFD, SLC24A3, ASTN2, HSPA12A, BHLHE40, KIZ, SNTB1, MSN, SMAD7, ATP2B2, SLC25A25, PEG3, CRTAC1, ZNF536, GLI3, NRAP, NALF1, KL, ADAMTS12, NCALD, OSBPL3, MTCL1, ST6GAL2, UTY, NAV3, TEX2, TGFB2, TRIM50, USP2, ACTN1, DENND2A, NCS1, CNTNAP4, PKD1L1, DGKB, MRPL33, SLC60A1, GRIK4, PTPRD, SH3RF2, CCSER1, GPR132, PLEKHG1, CNTNAP5, CDC42EP3, SLC12A3, AGAP1, MYO3B, REC8, TENM4, PDZD2, SLC43A2, DNAH14, TRPM7, BCL10, HOXB3, ADAMTS2, SPATA16, DIAPH3, ACACB, LHFPL2, MGST2, TMTC1, CAV2, NOS1, CTBP2, TOX2, APBA2, SNX10, TTN, CACNA1A, AFF2, ABCC1, AACS, DCC, LNP1, LSAMP, HOXA3, THRA, ABCA5, ADAMTS17, TEK, CARD11, CUBN, SVIL, SLC2A5, CTNNA2, ANO10, SLC27A6, STX18, MTHFD1L, FAF1, TPD52, PRXL2A, PRKCB, FBN2, BCL2L1, SORCS1, LYN, FRMD3, NR2F2, GPC3, TACC1, CEP128, NXN, ATP11A, SLC8A1, KANSL1, PPP2R2B, ITPKB, CAMK2A, C16orf95, ARID1B, CNTN1, RNF182, PECAM1, ZC3H12B, PCDH15, USP54, GALNT10, TPST2, TPK1, CLCNKB, ANKFN1, PRRG1, PPM1E, MYOF, NYAP2, GABRA3, ADGRD1, CACNG2, MICAL3, CPXM2, SH3RF1, PRKX, DENND3, CHST11, PDE7A, WASHC5, CA10, GMDS, DOCK11, ALPL, ITGA11, TRERF1, SH3PXD2B, ABHD2, KCNJ10, FUZ, WWOX, CCDC3, PHACTR3, RASAL2, MDGA2, SDK2, FOXN1, MAP7D1, RBM19, TANC2, BAZ2A, GOLM1, NFE2L1, RIN3, SRRM4, ATP8A1, OPCML, RPH3A, PDZRN4, CD59, BBOX1, HSD17B2, ATP8A2, PPP1R14C, GNA14, RAB31, MMRN2, ELAVL1, FOXP2, UPP2, GRM5, ARHGAP26, CA12, ANTXR1, DKK3, UPF1, CNBD1, ADARB2, ESRRB, ARHGAP24, KCNH5, SLC2A13, CEP112, ZMIZ1, CRADD, DOCK3, ITSN1, GDF7, DNMT3A, ZNF366, USP24, ABR, INPP5J, CAPZB, HPCAL4, GRAMD1B, ACER3, NLGN4X, SLCO3A1, C8orf34, RASGRF1, IGSF1, TFAP2B, TSPAN33, CUX2, KNG1, KLHL29, XYLT1, MYO5A, TMEM37, HOXB7, ISYNA1, HRH1, PAX2, PRUNE2, SCFD2, NIBAN2, EMX2, RNF122, DBT, NRXN1, DEFB1, ZNF503, ZBTB40, NQO2, EIF4G3, FAM110B, SLC1A7, FAM131C, FDFT1, FHOD3, PRR15L, DUSP9, MAP2, GPAT3, CLDN11, ACSL1, ADGRF5, WBP1L, PFKL, STEAP3, VPS41, HTR2C, KANK1, TXNL4A, DACH2, ABL2, MORN4, DMD, PDIA5, PCCA, CSGALNACT1, CGNL1, ABCC3, POLR3H, ATP6V0D1, TENM2, STAG2, AGPAT3, LRRC4C, MACC1, MTUS2, TTC34, CNNM2, KRT19, ZFTRAF1, HS6ST3, RIT2, KCNK2, RUNX2, IRAK2, ADCY2, SLC35F3, ARL15, C12orf75, NPHP4, SLC25A30, PROM2, CRACDL, DSCAML1, STPG2, PLEKHA6, PLCD3, PIN4, HPS1, RIMS1, PLPP3, TMEM108, CADM1, GAL3ST1, NTN1, PSD3, ERI3, CASZ1, CYFIP2, CDH18, PKP4, OR9Q1, CALCR, NFIX, ALK, SH2D1A, LIMA1, PDP2, TACR1, BAG3, C4orf36, GRB14, FBRSL1, VMP1, SYNDIG1, APBB1IP, SV2C, EPB41L4B, DCX, TRIOBP, MATCAP1, KLHL3, GRAMD4, TFCP2L1, ATRNL1, BCL7A, NEK11, TCF7L1, SLIT3, P3H2, INPP5D, AHCYL1, FNDC3A, TEF, VEGFA, FRMD4A, PPARA, ADGRB3, MLF2, BTBD7, PROM1, NPAS3, KIF4A, BNC2, SYN3, PLB1, EGFR, TMPRSS2, MAL, NNMT, TMEM245, PALM, ATG7, KDM4B, HERC3, MASP1, MRPS22, CACNA2D1, LRP6, TTC7A, PCDH11X, VAV3, RTN1, SSH2, KCNJ15, C3orf52, HOXD8, PDE11A, TK2, DENND5B, COL23A1, CABLES1, ZDHHC14, ROBO2, CDH4, SMYD3, SLC16A7, SYT16, RBMS3, SIL1, PDE8A, RORC, HIP1R, GNG7, CERS3, ANP32A, SH3GLB2, USP43, GRIK1, NOX4, UNC5D, CDH3, DLG5, IL1RAPL2, VWF, ULK4, ATXN1, CALN1, DAB2IP, CC2D2A, GALNTL6, ITGB8, PLD5, CREB5, ATOX1, RDH10, ARHGAP22, GAD1, PRDM10, TPO, WDR70, SLC2A9, SPOCK3, ASB2, FYB1, YWHAE, CNTN5, PGAP3, CCDC40, OCA2, NWD2, BACE2, PLAC1, ROR1, EML1, MRC2, KALRN, RAPH1, THRB, ADAMTSL3, DOK7, GPC4, GPR157, ERG, TMEM72, SLC29A3, PHKA1, F8, SCNN1B, HS3ST2, VDR, ZNF775, PDE3B, TOM1L2, LARGE2, SMUG1, PAX5, PAPSS2, OGDHL, ERI1, DLGAP1, NCAM1, SLC39A11, PLPPR1, TCF24, DLG2, COL25A1, STS, TNIK, DPP6, CTNNA3, CHST15, RAB11FIP3, MARCHF1, PAQR5, EBF1, SLC43A1, TNS4, B4GALNT3, PGM5, PLCE1, INSC, ADAMTSL1, EMX1, ARHGAP42, AFAP1, FBXL7, GLI2, HPSE2, FGF9, DOK5, CLCNKA, SASH1, CPNE4, EPAS1, SLC7A1, HUNK, SYNJ2, MITF, PAPPA, GPRIN3, SYT7, RXFP1, LEMD1, MGAM, PASD1, CFAP47, EFNA5, LRRN2, PCBP2, HIRA, LITAF, HPCAL1, RHCG, RFX4, CSMD3, PDE4B, TRPM8, MTURN, FBN1, TMEM132B, BCAS1, KIF26B
